Source: Rummagene, which extracts columns of genes from supplementary tables. Genes are given as human symbols even where the study used another organism, and not in the table's order.

Genes (8): PPP1CB, PPP1CA, CPSF7, SYMPK, PABPN1, FIP1L1, RBBP6, PCF11
Column: 41598_2022_11089_MOESM2_ESM.xlsx-Sup_Table4_CRs-APAs_network-Table_S4_Correlation_analyses_for_APAs_and_CRs
Caption: Gene expression profiles, somatic mutations, data on CNVs, and corresponding clinical information (Supplementary Table **1**)  Supplementary Tables

Genes (7): AGFG2, TIMP3, PLK3, BCCIP, INTS4, HR, SLC27A3
Column: 41598_2022_11089_MOESM2_ESM.xlsx-Sup_Table13_gene_unicox_result-Table_S13_Unicox_regression_analysis_for_parent_genes_of_APA_events_in_the_signature
Caption: Gene expression profiles, somatic mutations, data on CNVs, and corresponding clinical information (Supplementary Table **1**)  Supplementary Tables

Paper: PMC9054804
